Paper: PMC4441533
Gene lists read by software from the paper's tables and supplementary files (Rummagene). Names were converted to human gene symbols, whatever the organism studied; row order is not kept.

Column: v1.xml-Table_2-Gene_involved_in_sex_determination
Genes (10): SRY, CBX2, SOX9, RSPO1, NR0B1, FOXL2, DMRT1, GATA4, MAP3K1, WNT4
